Paper: PMC12615630
Source: Rummagene, which extracts columns of genes from supplementary tables. Genes are given as human symbols even where the study used another organism, and not in the table's order.

Column: 42003_2025_Article_8937.nxml-Table_1-Protein
Genes (8): SPACA6, IZUMO1, TMEM95, IZUMO4, IZUMO2, TEX51, IZUMO3, TMEM81
